Paper: PMC3303995
Source: Rummagene, which extracts columns of genes from supplementary tables. Genes are given as human symbols even where the study used another organism, and not in the table's order.

Column: v1.xml-Table_1-Genes_with_Pbcc_0_014
Genes (19): HLA-B HLA-DOA HLA-DOB HLA-DPA1 HLA-C IL21R PIK3CB HLA-DRB4 HLA-DMA STAM2 IL15RA CSF2RB IL6ST HLA-DQB1 HLA-G HLA-DRB1 HLA-A IFNA14 HLA-DPB1
